Source: Rummagene, which extracts columns of genes from supplementary tables. Genes are given as human symbols even where the study used another organism, and not in the table's order.

Genes (1503): AACS, AARS1, AASDHPPT, ABCD3, ABCE1, ABCF1, ABCF2, ACAA2, ACACA, ACAD9, ACADM, ACADVL, ACAT1, ACBD3, ACIN1, ACLY, ACO1, ACO2, ACOT7, ACOT9, ACP1, ACSL3, ACSL4, ACTL6A, ACTN1, ACTN4, ACTR1A, ACTR2, ACTR3, ADAR, ADH5, ADK, ADPRS, ADRM1, ADSL, ADSS2, AFAP1, AFDN, AGPS, AHCY, AHNAK, AHSA1, AIFM1, AIMP1, AIMP2, AK1, AKAP8, AKAP8L, AKR1B1, AKR7A2, ALDH16A1, ALDH18A1, ALDH2, ALDH7A1, ALDH9A1, ALDOA, ALDOC, ALG1, ANLN, ANP32B, ANTXR2, ANXA1, ANXA11, ANXA3, ANXA4, ANXA5, ANXA6, ANXA7, AP1B1, AP1G1, AP2A1, AP2B1, AP2M1, AP3D1, APBB1IP, APEX1, API5, APMAP, APRT, AQR, ARCN1, ARF4, ARF6, ARFGAP1, ARHGAP1, ARHGAP17, ARHGAP18, ARHGAP29, ARHGDIA, ARHGDIB, ARHGEF1, ARHGEF18, ARHGEF2, ARL2, ARL3, ARL6IP1, ARL6IP4, ARPC1A, ARPC1B, ARPC2, ARPC3, ARPC4, ARPC5, ASNS, ATG3, ATIC, ATL3, ATP1A1, ATP1B1, ATP2A2, ATP5F1A, ATP5F1C, ATP5PD, ATP5PO, ATP6V1A, ATP6V1B2, ATP6V1C1, ATXN10, ATXN2L, AURKA, BAG2, BANF1, BAX, BAZ1B, BCAP31, BCAR3, BCCIP, BCLAF1, BLMH, BLVRA, BMS1, BOLA2, BOP1, BPNT1, BRIX1, BROX, BSG, BUB3, BYSL, BZW1, BZW2, C11orf98, C1QBP, CAB39, CACYBP, CAD, CALD1, CALR, CAND1, CANX, CAP1, CAP2, CAPG, CAPN1, CAPN2, CAPNS1, CAPRIN1, CAPZA1, CAPZB, CARS1, CAST, CAT, CAV1, CAVIN2, CBFB, CBR1, CBR3, CBX3, CC2D1A, CCAR2, CCDC6, CCDC88A, CCN1, CCNB1, CCT2, CCT3, CCT4, CCT5, CCT6A, CCT7, CCT8, CD151, CD2AP, CD44, CD63, CD81, CDC20, CDC37, CDC42, CDC50A, CDC5L, CDC73, CDK1, CDO1, CEBPZ, CEP170, CEP55, CEPT1, CERS2, CFL1, CGAS, CHCHD3, CHD4, CHERP, CHMP5, CHORDC1, CHTOP, CIAPIN1, CISD2, CKAP4, CKAP5, CKB, CLCC1, CLIC1, CLIC4, CLIP1, CLPTM1, CLTA, CLTC, CLUH, CMPK1, CNBP, CNDP2, CNN3, CNOT1, CNOT12, CNP, COLGALT1, COPA, COPB1, COPB2, COPG1, COPG2, COPS2, COPS3, COPS4, CORO1B, CORO1C, CORO7, COTL1, COX5A, COX5B, COXFA4, CPD, CPNE1, CPNE3, CPOX, CPSF6, CPSF7, CPT1A, CS, CSDE1, CSE1L, CSRP1, CSTB, CSTF1, CSTF2T, CTBP1, CTNNA1, CTNNBL1, CTPS1, CTSA, CTSB, CTSD, CTTN, CTTNBP2NL, CUL1, CUL2, CYB5B, CYB5R1, CYB5R3, CYCS, CYFIP1, CYRIB, DAD1, DARS1, DBN1, DBNL, DCK, DCPS, DCTD, DCTN1, DDAH1, DDAH2, DDB1, DDOST, DDX1, DDX17, DDX18, DDX21, DDX23, DDX24, DDX31, DDX39A, DDX42, DDX46, DDX47, DDX5, DDX54, DDX6, DECR1, DEK, DENR, DFFA, DHX15, DHX16, DHX30, DHX8, DHX9, DIAPH1, DIAPH3, DKC1, DLAT, DLD, DLGAP4, DLGAP5, DLST, DNAJA1, DNAJB1, DNAJB6, DNAJC9, DNM1L, DNM2, DNMBP, DNMT1, DNTTIP2, DPP3, DPP9, DPYSL2, DRG1, DRG2, DSP, DST, DSTN, DTYMK, DUT, DYNC1H1, DYNC1I2, DYNC1LI1, DYNC1LI2, DYNLL1, EBNA1BP2, ECHS1, ECI1, ECI2, ECPAS, EDC4, EEA1, EEF1B2, EEF1D, EEF1E1, EEF1G, EEF2, EFHD2, EFTUD2, EGFR, EHD1, EHD2, EIF2AK2, EIF2B1, EIF2B4, EIF2B5, EIF2S1, EIF2S2, EIF3A, EIF3B, EIF3D, EIF3E, EIF3F, EIF3G, EIF3H, EIF3I, EIF3K, EIF3L, EIF3M, EIF4A1, EIF4A2, EIF4A3, EIF4B, EIF4E, EIF4G1, EIF4G2, EIF4H, EIF5, EIF5A, EIF5B, EIF6, ELAC2, ELAVL1, ELMO2, ELOB, ELOC, ELOVL5, EMC1, EML3, EML4, ENO1, ENOPH1, EPB41L2, EPHX1, EPRS1, EPS8L2, ERH, ERLIN1, ERO1A, ERP29, ESAM, ESD, ESF1, ESYT1, ESYT2, ETF1, ETFB, EWSR1, EXOC4, EXOSC10, EXOSC3, EXOSC6, EXOSC7, EZR, F3, FABP5, FADS2, FAF2, FAM120A, FAM3C, FARSA, FARSB, FASN, FBL, FBN1, FDPS, FEN1, FERMT2, FGG, FH, FHL1, FIP1L1, FKBP1A, FKBP3, FKBP4, FKBP8, FLII, FLNA, FLNB, FLNC, FMR1, FN1, FNBP1, FNDC3B, FOSL1, FRG1, FSCN1, FTSJ3, FUBP1, FUBP3, FXR1, FXR2, G3BP1, G3BP2, G6PD, GALE, GALK1, GANAB, GAPDH, GAR1, GART, GATAD2A, GBE1, GCLM, GCN1, GDI1, GDI2, GEMIN5, GET3, GFPT1, GFUS, GGCT, GHITM, GIGYF2, GLO1, GLOD4, GLRX3, GLTP, GMDS, GMFB, GMPS, GNAI2, GNAS, GNB1, GNB2, GNE, GNL2, GNL3, GNPDA1, GNS, GOPC, GOT1, GOT2, GPATCH8, GPD2, GPI, GPKOW, GPRC5A, GPS1, GPX1, GPX4, GRHPR, GRPEL1, GRSF1, GSS, GSTO1, GSTP1, GTF2F2, GTPBP4, H2BC5, H4C1, HACD3, HADH, HADHA, HADHB, HARS1, HCCS, HCFC1, HDAC2, HDGF, HDLBP, HEATR1, HEBP1, HEXA, HEXB, HEXIM1, HGS, HIBADH, HINT1, HINT2, HK1, HK2, HLA-A, HLA-B, HM13, HMGA1, HMGB2, HMGB3, HMOX2, HNRNPA0, HNRNPA2B1, HNRNPA3, HNRNPAB, HNRNPD, HNRNPDL, HNRNPF, HNRNPH1, HNRNPH2, HNRNPH3, HNRNPK, HNRNPL, HNRNPM, HNRNPR, HNRNPU, HNRNPUL1, HNRNPUL2, HP1BP3, HPRT1, HSD17B10, HSD17B11, HSD17B12, HSD17B4, HSDL2, HSP90AA1, HSP90AB1, HSP90B1, HSPA4, HSPA4L, HSPA5, HSPA8, HSPA9, HSPB1, HSPBP1, HSPD1, HSPH1, HTATSF1, HUWE1, HYOU1, IARS1, IARS2, IDE, IDH1, IDH3A, IFI16, IGF2BP2, IK, ILF2, ILF3, ILK, IMMT, IMPA1, IMPDH2, INF2, IPO11, IPO4, IPO5, IPO7, IPO9, IQGAP1, IRF2BP1, IRF2BP2, ITGA2, ITGA3, ITGA6, ITGB1, ITGB4, ITPA, ITPR3, JUP, KARS1, KCTD12, KEAP1, KHDRBS1, KHSRP, KIF11, KIF20A, KIF23, KIF2C, KIF5B, KIFBP, KIFC1, KLC1, KLC2, KPNA2, KPNA4, KPNB1, KPRP, KTN1, LACTB, LACTB2, LAP3, LARP1, LARP4, LARP4B, LARP7, LARS1, LAS1L, LASP1, LDHA, LDHB, LETM1, LGALS1, LGALS3, LGALS3BP, LIG1, LIMA1, LLPH, LMAN2, LMNA, LMNB1, LMNB2, LMO7, LONP1, LPCAT1, LPP, LRPPRC, LRRC47, LRRC59, LRRFIP1, LRRFIP2, LSM14A, LSM14B, LSM4, LSM6, LTA4H, LUC7L, LUC7L2, LUC7L3, LUZP1, LYRM7, M6PR, MACF1, MACROH2A1, MAD2L1, MAP1B, MAP1S, MAP2K1, MAP2K2, MAP4, MAP7D3, MAPK1, MAPRE1, MARCKS, MAT2A, MATR3, MAVS, MBOAT7, MCCC1, MCCC2, MCM2, MCM3, MCM4, MCM5, MCM6, MCM7, MCMBP, MCTS1, MDH1, MDH2, MECP2, MEPCE, MESD, METAP2, MGME1, MIA3, MICAL2, MIF, MKI67, MLEC, MMP14, MMS19, MOGS, MPRIP, MPZL1, MRPL11, MRPL15, MRPL34, MRPL44, MRPL57, MRPS23, MRPS27, MRPS34, MRPS5, MRPS7, MSH2, MSH6, MSN, MT-CO2, MTA2, MTCH2, MTHFD1, MTPAP, MTPN, MVP, MYADM, MYBBP1A, MYEF2, MYG1, MYH14, MYH9, MYL6, MYO1B, MYO1C, MYO6, MYOF, NAA15, NAA25, NAMPT, NANS, NAP1L1, NAP1L4, NAPA, NAPG, NARS1, NASP, NAT10, NCAPD2, NCAPG, NCAPH, NCBP1, NCBP2, NCEH1, NCKAP1, NCOR2, NDUFA10, NDUFA9, NDUFAF4, NDUFS1, NDUFV1, NDUFV2, NEDD4L, NELFB, NEMF, NEXN, NFKB2, NHERF1, NHERF2, NHLRC2, NIBAN1, NIBAN2, NIFK, NIPSNAP3A, NIT2, NKRF, NME1, NNT, NOC3L, NOC4L, NOL11, NONO, NOP2, NOP56, NOP58, NOSIP, NPEPPS, NPM1, NR2C2AP, NRBP1, NRDC, NRP1, NSDHL, NSF, NSUN2, NUCLEOLIN, NUDC, NUDCD1, NUDCD2, NUDT21, NUDT5, NUF2, NUFIP2, NUMA1, NUMB, NUP153, NUP155, NUP188, NUP205, NUP62, NUP85, NUP88, NUP93, NUP98, NUSAP1, NUTF2, NXF1, OAT, OGA, OGDH, OGFR, OLA1, OPA1, OSBP, OSBPL3, OSBPL8, OXSR1, P3H1, P4HA1, P4HB, PA2G4, PABPC1, PABPC4, PACSIN2, PAFAH1B1, PAFAH1B2, PAFAH1B3, PAICS, PAK2, PALLD, PALM2AKAP2, PAPSS2, PARK7, PARP1, PARVA, PAWR, PC, PCBP1, PCBP2, PCCA, PCK2, PCMT1, PCNA, PCYOX1, PCYT1A, PDCD11, PDCD6IP, PDHA1, PDIA3, PDIA4, PDIA6, PDK4, PDLIM1, PDLIM5, PDLIM7, PDPR, PDS5A, PEA15, PEBP1, PEPD, PES1, PFAS, PFDN2, PFKL, PFKP, PFN1, PGAM5, PGD, PGK1, PGLS, PGM1, PGM2, PGM3, PGRMC1, PGRMC2, PHB1, PHF3, PHF5A, PHGDH, PHLDA1, PHLDA2, PITHD1, PITPNB, PKM, PKN1, PLAA, PLEC, PLIN3, PLOD2, PLOD3, PLRG1, PLS3, PML, PMPCA, PMPCB, PMVK, PNISR, PNN, PNO1, PNP, PNPLA6, PNPT1, PODXL, POLD1, POLR1C, POLR1G, POLR2B, PPA1, PPA2, PPIA, PPIB, PPIF, PPIH, PPM1G, PPME1, PPP1CA, PPP1CB, PPP1R12A, PPP1R18, PPP2CA, PPP2R1A, PPP2R5D, PPP4C, PPP4R1, PPP5C, PPP6C, PQBP1, PRAF2, PRDX1, PRDX2, PRDX3, PRDX4, PRDX5, PRDX6, PREP, PRKAA1, PRKAR1A, PRKCA, PRKCSH, PRKDC, PRMT1, PRMT5, PRP4K, PRPF19, PRPF38A, PRPF38B, PRPF4, PRPF40A, PRPF6, PRPF8, PRPS1, PRPS2, PRRC1, PRRC2C, PSAT1, PSIP1, PSMA1, PSMA2, PSMA3, PSMA4, PSMA5, PSMA6, PSMA7, PSMB1, PSMB3, PSMB4, PSMB5, PSMB6, PSMB7, PSMC1, PSMC2, PSMC3, PSMC4, PSMC5, PSMC6, PSMD1, PSMD11, PSMD12, PSMD13, PSMD14, PSMD2, PSMD3, PSMD5, PSMD6, PSMD9, PSME1, PSME2, PSME3, PSMG2, PTCD3, PTGES3, PTPN1, PTPN11, PTRH2, PUF60, PURB, PWP1, PXN, PYCR2, PYGB, PYGL, RAB13, RAB14, RAB18, RAB1A, RAB35, RAB7A, RAB8A, RABGGTB, RACK1, RAD21, RAD23A, RAD23B, RAE1, RALA, RALY, RAN, RANBP1, RANBP2, RANGAP1, RAP1B, RAP1GDS1, RARS1, RB1, RBBP4, RBBP7, RBM14, RBM25, RBM39, RBM8A, RBMS2, RBPJ, RCC1, RCC2, RDH11, RDX, RECQL, RELA, RFC4, RFC5, RGS10, RHOA, RHOC, RIC8A, RIOX2, RNF40, RNH1, RNMT, RNPEP, RNPS1, RO60, ROCK1, ROCK2, RPA1, RPA2, RPF2, RPL10, RPL10A, RPL11, RPL12, RPL13, RPL13A, RPL14, RPL15, RPL17, RPL18, RPL18A, RPL19, RPL21, RPL22, RPL23, RPL23A, RPL24, RPL27, RPL27A, RPL28, RPL29, RPL3, RPL30, RPL31, RPL32, RPL34, RPL35, RPL35A, RPL36, RPL37, RPL37A, RPL4, RPL5, RPL6, RPL7, RPL7A, RPL7L1, RPL8, RPL9, RPLP2, RPN1, RPRD1B, RPS11, RPS12, RPS13, RPS14, RPS15A, RPS16, RPS17, RPS18, RPS19, RPS2, RPS20, RPS21, RPS23, RPS24, RPS25, RPS28, RPS3, RPS3A, RPS4X, RPS5, RPS6, RPS7, RPS8, RPS9, RPSA, RRBP1, RRM1, RRP1, RRP12, RRP1B, RRS1, RSL1D1, RSRC1, RSRC2, RTCB, RTF2, RTN4, RUFY1, RUVBL1, RUVBL2, S100A10, S100A11, S100A2, S100A4, S100A6, SAAL1, SACM1L, SAFB, SAFB2, SAP18, SARNP, SART1, SART3, SBDS, SCAF1, SCP2, SCRIB, SCRN1, SDAD1, SDCBP, SDHA, SDHB, SEC13, SEC22B, SEC23IP, SEC24C, SEC31A, SEC63, SEPTIN7, SEPTIN9, SERBP1, SERPINB1, SERPINB6, SERPINH1, SF1, SF3A1, SF3A3, SF3B1, SF3B2, SF3B3, SF3B5, SFN, SFPQ, SFXN1, SGTA, SH3BGRL3, SH3GL1, SH3KBP1, SHMT2, SKP1, SLAIN2, SLC16A3, SLC1A5, SLC25A1, SLC25A11, SLC25A24, SLC25A3, SLC25A4, SLC25A5, SLC25A6, SLC27A4, SLC2A1, SLC35A4, SLC35B2, SLC38A1, SLC3A2, SLC43A3, SLC7A1, SLC7A5, SLIRP, SLTM, SMARCA4, SMARCA5, SMC1A, SMC2, SMC3, SMC4, SMCHD1, SMNDC1, SMS, SNAP23, SND1, SNRNP200, SNRNP27, SNRNP40, SNRNP70, SNRPD2, SNRPE, SNRPF, SNU13, SNX1, SNX6, SNX9, SOAT1, SOD2, SON, SORD, SP100, SPAG9, SPANXB1, SPATS2L, SPC24, SPECC1, SPTAN1, SPTBN1, SQOR, SQSTM1, SREK1, SRM, SRP54, SRP68, SRP72, SRPK1, SRPRA, SRPRB, SRRM1, SRRM2, SRRT, SRSF1, SRSF11, SRSF3, SRSF4, SRSF5, SRSF6, SRSF7, SRSF9, SSB, SSRP1, STAMBP, STAT1, STAT3, STIP1, STK10, STRAP, STRN4, STT3A, STT3B, STX12, STX7, SUB1, SUCLA2, SUCLG2, SUGT1, SUMO2, SUN1, SUPT16H, SUPT5H, SUPT6H, SYAP1, SYMPK, SYNCRIP, TACC1, TACC3, TAGLN, TAGLN2, TALDO1, TAP1, TAPBP, TARDBP, TARS1, TBC1D2, TBCA, TBCB, TBL3, TCOF1, TCP1, TECR, TELO2, TES, TFG, TFRC, TGFB1I1, TGM2, THEM6, THOC1, THOC2, THOC3, THOP1, THRAP3, THYN1, TIMM44, TIMM50, TIMP3, TIPRL, TJP2, TK1, TKT, TLN1, TM9SF2, TM9SF3, TMED10, TMED7, TMEM109, TMEM165, TMEM209, TMEM263, TMEM33, TMEM43, TMOD3, TMPO, TMX1, TMX2, TNPO1, TNPO3, TOMM22, TOMM34, TOMM40, TOMM70, TOP1, TOP2A, TOR1AIP1, TPD52L2, TPI1, TPM3, TPP2, TPR, TPT1, TPX2, TRA2B, TRAM1, TRAP1, TRIM25, TRIM28, TRIP10, TRIP12, TRIR, TRMT1, TRMT10C, TSR1, TTC1, TTK, TTLL12, TUBA1B, TUBA1C, TUBA4A, TUBA8, TUBB, TUBB4B, TUBB6, TUBB8, TUFM, TWF2, TXLNA, TXN, TXNDC12, TXNDC17, TXNDC5, TXNL1, TXNRD1, TYMS, U2AF2, U2SURP, UACA, UAP1, UBA1, UBA6, UBAP2, UBAP2L, UBASH3B, UBE2I, UBE2L3, UBE2M, UBE2Q1, UBE2V1, UBE2V2, UBL4A, UBLCP1, UBQLN4, UBR4, UFD1, UGDH, UGP2, UHRF1, UNC13D, UNC45A, UPF1, UQCR10, UQCRC1, UQCRC2, UQCRQ, USO1, USP10, USP14, USP5, USP7, UTP14A, UTP18, UTP20, VAPA, VARS1, VASP, VAT1, VBP1, VCL, VCP, VDAC1, VDAC2, VDAC3, VIM, VPS26A, VPS29, VPS35, VPS4B, VRK1, VTA1, WARS1, WDHD1, WDR1, WDR12, WDR18, WDR36, WDR43, WDR77, WDR82, WNK1, XPNPEP1, XPO1, XPO5, XRCC5, XRCC6, XRN2, YARS1, YBX1, YKT6, YLPM1, YTHDF2, YWHAB, YWHAE, YWHAG, YWHAH, YWHAQ, YWHAZ, ZC3H14, ZC3H4, ZC3HAV1, ZFR, ZMPSTE24, ZNF185, ZPR1, ZRANB2, ZYX
Column: 41598_2019_43154_MOESM2_ESM.xlsx-Summary-Gene_names; 41598_2019_43154_MOESM2_ESM.xlsx-Full_output-Gene_names
Caption: Our chemical proteomics workflow for profiling intracellular ADP-ribosylation events identified over **1**  Supplementary Dataset File 1

Genes (486): ABCF1, ABR, ACACA, ACAD8, ACAT2, ACIN1, ACLY, ACO2, ACTN1, ACTN4, ACTR2, ADPRS, ADRM1, AFG3L2, AHCY, AIMP1, ALDH7A1, ALDH9A1, ANP32A, ANTXR2, AP2A1, AP2B1, AP3M1, APEH, ARCN1, ARHGDIA, ARHGEF1, ARPC1B, ARPC2, ARPC4, ARPC5, ASNS, ATP5PD, ATP5PO, BCAP31, BMS1, BOLA2, BOP1, C1orf35, CALR, CAP1, CAPN1, CARM1, CAV1, CCAR2, CCNA2, CCT2, CCT5, CCT6A, CCT7, CD2AP, CDC27, CDC37, CDK1, CDK13, CENPF, CFL1, CGAS, CHMP5, CKAP4, CKAP5, CNN2, COPA, COPB1, COPB2, COX5A, CPNE1, CPNE3, CS, CSTB, CSTF2, CTNNA1, CTNNB1, CTNND1, CTSB, CTTN, CUL3, CUL4B, CWC15, CYP51A1, DAPK3, DARS1, DARS2, DCTN1, DDAH2, DDB1, DDOST, DDX20, DDX21, DDX39A, DDX46, DDX5, DHCR24, DHCR7, DLST, DNAJB1, DNAJB6, DNAJC7, DUT, DYNC1LI1, EBNA1BP2, EEF1B2, EEF1G, EEF2, EIF2AK2, EIF2S1, EIF3A, EIF3D, EIF3H, EIF3I, EIF3J, EIF3K, EIF3L, EIF4A2, EIF4A3, EIF4B, EIF4G1, EIF4G2, ELAC2, ENO1, ERLIN1, ERO1A, ERP44, ETF1, FARSA, FARSB, FDPS, FEN1, FERMT2, FH, FIP1L1, FKBP1A, FKBP4, FLNA, FMNL1, FN1, FTSJ3, FUS, GAPDH, GBE1, GBP1, GDI2, GEMIN5, GLO1, GLRX, GLS, GNB2, GNPDA1, GOT2, GPI, GPS1, GRB2, GSTO1, GSTP1, GSTZ1, GTF2F2, H3-3A, H4C1, HARS1, HCFC1, HEXB, HGS, HLA-G, HMGB2, HMGCS1, HNRNPA2B1, HNRNPA3, HNRNPD, HNRNPF, HNRNPH1, HNRNPK, HNRNPL, HNRNPM, HNRNPU, HSD17B12, HSP90AA1, HSP90AB1, HSPA4, HSPA4L, HSPA5, HSPB1, IARS2, IDH1, IDI1, IKBKB, ILF2, IPO5, IQGAP1, IQGAP3, ITGA2, ITGA6, ITGB1, JUP, KARS1, KLC1, LBR, LDHA, LDHB, LGALS3, LGALS3BP, LMNA, LMNB1, LNPEP, LRRFIP1, LSM4, LYZ, MAD2L1, MAP2K2, MAPK1, MAPRE1, MAT2B, MCCC1, MCM2, MCM4, MCM5, MCM6, MDH2, MRPL12, MRPL34, MRPL58, MRPS34, MSH2, MSN, MT-CO2, MVK, MVP, MYH10, MYH14, MYH9, MYL6, MYO18A, MYO1C, MYO6, NAE1, NCAPG, NCBP2, NDC80, NDUFV2, NIT2, NOP2, NPM1, NSDHL, NSF, NUCLEOLIN, NUDC, NUMB, NUP107, NUP160, NUP188, NXF1, OGT, P4HB, PA2G4, PAK2, PAPSS2, PARP1, PC, PCCA, PCNA, PDS5A, PEBP1, PEX19, PFDN2, PFKM, PFN1, PGK1, PGM1, PHB1, PKM, PLEC, PLK1, PMPCB, POLR2A, POLR2B, PPA1, PPIB, PPIH, PPME1, PPP2R1A, PPP2R5D, PRDX1, PRDX2, PRDX3, PRPF19, PRPF38A, PSAT1, PSMA1, PSMA7, PSMB3, PSMB4, PSMB6, PSMB7, PSMC1, PSMC2, PSMC3, PSMC4, PSMD11, PSMD13, PSMD14, PSMD2, PSMD3, PSMD6, PSMD8, PSME1, PSME2, PSME3, PTBP1, PTGES3, PTPN1, PTPN11, PUF60, PXN, PYGB, PYGL, RAB10, RAB14, RAB18, RAB2A, RACK1, RAD23B, RALA, RAN, RANBP1, RANBP2, RANGAP1, RAP2C, RARS1, RBBP4, RBBP7, RBM14, RCC1, RHOA, RHOC, RNPS1, ROCK2, RPA1, RPA2, RPL10A, RPL11, RPL12, RPL13, RPL15, RPL18, RPL18A, RPL19, RPL21, RPL23, RPL28, RPL30, RPL31, RPL34, RPL35, RPL36, RPL36A, RPL37, RPL4, RPL5, RPL6, RPL7, RPL7A, RPN1, RPS11, RPS13, RPS16, RPS27, RPS28, RPS3, RPS3A, RPS4X, RPS5, RPS6KA1, RPS8, RPS9, RPSA, RRAS, RRM2, SARNP, SDHB, SEC22B, SEC24C, SEC31A, SEC61A1, SEC61B, SEPTIN7, SERPINB1, SERPINE1, SF3A1, SF3A3, SF3B3, SFN, SLC25A1, SLC3A2, SLC7A5, SMC2, SMC4, SMS, SNRNP200, SNRNP27, SNRPC, SNRPD2, SNRPD3, SNRPF, SOD2, SPTAN1, SPTBN1, SQSTM1, SRM, SRP54, SRPRA, SRRM1, SRRM2, SRRT, SRSF11, SRSF3, SRSF6, SRSF9, SSRP1, STAT1, STAT3, STIP1, STK24, STOML2, SUGT1, SUPT16H, SUPT5H, TALDO1, TARS1, TAX1BP1, TBCA, TBCE, TCP1, THOC2, TK1, TLN1, TMPO, TOMM70, TOP2A, TP53, TPI1, TRA2B, TRIM25, TRIP10, TUBA4A, TUBB, TUBB4B, TXN, TXNRD1, U2AF2, UBA6, UBE2D3, UBE2E1, UBE2L6, UBE2M, UBE2T, UBE2V1, UBE2V2, UBE3A, UBR2, UBR4, UGP2, UNC13D, USO1, USP14, USP39, USP5, UTP18, VARS1, VCL, VCP, VDAC2, VDAC3, VPS29, VPS35, VPS4B, WARS1, WDR1, XPO1, XPO5, XRCC5, XRCC6, XRN2, YARS1, YBX1, YWHAG, YWHAQ, YWHAZ
Column: 41598_2019_43154_MOESM5_ESM.xlsx-Memberships-Gene_names
Caption: and quantitatively profiling global changes to the cellular ADP-ribosylome upon PARP inhibitor treatment (Fig. **4**)  Supplementary Dataset File 4

Genes (466): ABCD3, ABCF1, ACAA2, ACAD9, ACADM, ACADVL, ACAT1, ACO2, ACOT7, ACSL3, ACSL4, ACTR1A, ACTR2, ACTR3, ADRM1, ADSL, AHCY, AIMP1, AIMP2, AK1, ALDH7A1, ALDH9A1, ALG1, APRT, ARCN1, ARF4, ARFGAP1, ARHGAP1, ARHGAP17, ARHGAP29, ARHGDIA, ARHGDIB, ARHGEF2, ARL2, ARPC1A, ARPC1B, ARPC2, ARPC5, ASNS, ATIC, ATP5F1A, ATP5F1C, ATP5PO, BANF1, BAX, BOLA2, BPNT1, BUB3, BYSL, CAB39, CALR, CAP1, CAPN1, CAPN2, CAPZA1, CAPZB, CAT, CBR1, CCNB1, CCT3, CCT4, CCT7, CDC20, CDC42, CDC5L, CHERP, CHMP5, CKAP4, CLIP1, CLTA, CNDP2, CNOT1, COPB2, COTL1, COX5B, COXFA4, CPNE1, CPNE3, CPSF7, CPT1A, CSTB, CSTF1, CTBP1, CTNNA1, CTSA, CTSB, CTTN, CYCS, DARS1, DCPS, DCTN1, DDOST, DDX1, DDX21, DDX42, DDX47, DDX5, DHX15, DKC1, DLAT, DLD, DNAJA1, DNAJB1, DNAJB6, DUT, DYNC1LI2, DYNLL1, ECHS1, ECI1, EEF1B2, EEF1D, EEF1E1, EEF1G, EFTUD2, EIF2B4, EIF2S1, EIF2S2, EIF3A, EIF3B, EIF3E, EIF3I, EIF3L, EIF4A1, EIF4A2, EIF4B, EIF4E, EIF4G1, EIF4H, EIF5, EIF5B, ELAVL1, ELOVL5, ENO1, ENOPH1, EPRS1, ERO1A, ESD, ETFB, EXOSC10, EXOSC3, FARSA, FARSB, FBL, FEN1, FH, FKBP1A, G6PD, GALE, GAPDH, GBE1, GCLM, GDI1, GEMIN5, GET3, GFUS, GGCT, GLO1, GMDS, GMPS, GNL3, GOPC, GOT1, GRSF1, GSS, GSTO1, GSTP1, GTF2F2, HADH, HADHA, HARS1, HCFC1, HK1, HMOX2, HNRNPA0, HNRNPA2B1, HNRNPA3, HNRNPD, HNRNPDL, HNRNPF, HNRNPH1, HNRNPK, HNRNPL, HNRNPR, HNRNPUL1, HPRT1, HSD17B10, HSD17B4, HSPA5, HSPB1, HYOU1, IARS1, IARS2, IDH1, ILF2, IMPDH2, IQGAP1, KEAP1, KHSRP, KLC1, KLC2, KPNA4, KPNB1, KTN1, LARS1, LDHA, LDHB, LGALS3, LMAN2, LMNA, LMNB1, LSM6, LTA4H, MAD2L1, MAPRE1, MCCC1, MCCC2, MCM2, MCM6, MCM7, MDH1, MDH2, MIF, MLEC, MRPL57, MRPS23, MRPS34, MT-CO2, MTA2, MYL6, MYO1C, NANS, NAT10, NCAPD2, NCAPG, NCAPH, NDUFA10, NDUFAF4, NDUFS1, NDUFV1, NDUFV2, NIT2, NME1, NOL11, NOP2, NOP56, NSF, NUDC, NUDT21, NUF2, NUMA1, NUMB, NUP188, NUP205, NUP85, NUP88, NUP93, OAT, P4HB, PABPC1, PAFAH1B1, PAFAH1B2, PAFAH1B3, PAICS, PAPSS2, PC, PCCA, PDIA3, PDIA6, PDK4, PDPR, PES1, PFAS, PFDN2, PFKL, PGD, PGK1, PGM3, PHF5A, PHGDH, PKM, PLEC, PML, PNP, POLD1, POLR2B, PPA1, PPA2, PPIH, PPP1CB, PPP1R12A, PPP5C, PPP6C, PQBP1, PRDX1, PRDX3, PRKAA1, PRKCA, PRKCSH, PRMT1, PRPF19, PRPF8, PRPS2, PSAT1, PSMA1, PSMA3, PSMA4, PSMA6, PSMB1, PSMB3, PSMB4, PSMB7, PSMC3, PSMC4, PSMC5, PSMC6, PSMD14, PSMD2, PSMD5, PSMD6, PSME1, PSME2, PTGES3, PTPN11, PTRH2, PUF60, PYCR2, RAB14, RAB1A, RAB8A, RALA, RAN, RANBP2, RBM8A, RBPJ, RCC1, RCC2, RFC4, RHOA, RHOC, RNMT, ROCK1, ROCK2, RPA1, RPL10, RPL11, RPL14, RPL22, RPL27, RPL3, RPL30, RPL35A, RPL4, RPL5, RPL7A, RPL9, RPS12, RPS15A, RPS2, RPS20, RPS21, RPS25, RPS28, RPS3, RPS3A, RPS4X, RPSA, RRP1, RTCB, S100A11, SART1, SCRIB, SDHA, SEC22B, SEC31A, SEPTIN7, SERPINB1, SF1, SF3B1, SF3B2, SF3B3, SF3B5, SH3GL1, SKP1, SLC25A11, SMARCA4, SMC3, SMNDC1, SMS, SNAP23, SNRNP200, SNRNP40, SNRPE, SNRPF, SPC24, SPTAN1, SPTBN1, SRM, SRRM2, SRSF11, SRSF4, SRSF5, SRSF6, SRSF7, SRSF9, SSRP1, STIP1, STK10, STT3A, SUCLG2, SUPT16H, SUPT5H, TALDO1, TAP1, TAPBP, TBCA, TFG, THOC2, TKT, TMPO, TOP2A, TPI1, TRAP1, TRIM25, TRMT10C, TUBA1B, TUBA1C, TUBA4A, TUFM, TXN, TXNDC5, TXNRD1, TYMS, UAP1, UBA1, UBE2M, UBE2V1, UBE2V2, UFD1, UGDH, UGP2, UNC13D, UPF1, USP5, UTP18, UTP20, VAPA, VARS1, VASP, VAT1, VDAC2, VDAC3, VPS4B, VRK1, VTA1, WDR12, WDR18, WDR36, WDR43, WDR77, XRCC6, XRN2, YKT6, YWHAB, YWHAE, YWHAH, YWHAZ
Column: 41598_2019_43154_MOESM3_ESM.xlsx-Memberships-Gene_names
Caption: in LIMMA14 revealed that specific subsets of protein targets were preferentially labelled with either **2**  Supplementary Dataset File 2

Paper: PMC6491589 (part 1 of 2)
